Source: Rummagene, which extracts columns of genes from supplementary tables. Genes are given as human symbols even where the study used another organism, and not in the table's order.

Genes (1004): AAK1 ACAA2 ACTB ACTG1 ADAMTS9 ADGRB3 ADIRF ADM AFDN AGR2 AHNAK2 AHR AIF1L AK1 AKAP13 AKAP9 AKR1B1 ALDH1A1 ALDOA ALOX15B ALOX5 ALYREF AMD1 ANKRD22 ANLN ANP32B ANTKMT ANXA1 ANXA2 AOPEP AP1S1 APLP2 APOC1 APOE APP AQP5 ARF5 ARHGAP11A ARHGAP11B ARHGAP36 ARHGDIB ARMCX2 ARMCX3 ARMCX6 ARPC1A ARPC1B ASAH1 ASPM ATF3 ATP11A ATP13A4 ATP1A1 ATP1B1 ATP5F1A ATP5F1B ATP5F1D ATP5F1E ATP5IF1 ATP5MC1 ATP5MC2 ATP5MC3 ATP5ME ATP5MF ATP5MG ATP5MJ ATP5MK ATP5PD ATP5PF ATP6V0E2 ATP6V1F ATP8A1 AURKA AURKB B2M BAG3 BASP1 BCAM BCAP29 BCHE BCL2 BEX3 BHLHE41 BIRC3 BIRC5 BIRC7 BMAL1 BORCS7 BRI3 BST2 BTG2 BUB1 BUB1B BUD23 C16orf89 C19orf33 C19orf53 C1orf115 C3 CALM2 CALR CAMK2N1 CANX CAT CAV1 CBLN1 CCDC18 CCDC80 CCL3 CCL4 CCL4L2 CCL5 CCN1 CCN2 CCNA2 CCNB2 CCND1 CCNL1 CCT6A CD2 CD24 CD320 CD3D CD47 CD55 CD63 CD69 CD70 CD74 CD81 CD9 CD99 CDC20 CDC25C CDC42EP3 CDCA2 CDCA3 CDCA5 CDCA8 CDH2 CDH6 CDKN1A CDKN3 CEACAM6 CEBPD CENPA CENPE CENPF CENPU CENPW CEP55 CERT1 CES1 CFAP36 CFI CHCHD10 CHD4 CHGB CHI3L1 CHPT1 CIP2A CITED1 CITED2 CKAP2L CLDN1 CLDN10 CLDN16 CLDN3 CLDN4 CLEC2B CLIC3 CLN5 CLU CMYA5 COL14A1 COL15A1 COL1A1 COL1A2 COMMD6 COPS9 COX5B COX7A1 COX7A2 COX7C COX8A COXFA4 CPAMD8 CPE CPQ CPVL CRABP1 CRABP2 CRB3 CREB5 CRIP1 CRYAB CRYBB2 CRYBG3 CRYGN CSGALNACT1 CST3 CST6 CST7 CTHRC1 CTNNAL1 CTSB CTSC CTSE CTSH CTXND1 CUTA CXCL1 CXCL13 CXCL14 CXCL2 CXCL3 CXCL8 CXXC5 CYB5A CYBA CYBRD1 CYP1B1 CYS1 DAPK2 DBI DBP DCDC2 DCSTAMP DDIT3 DDX17 DEPDC1 DGAT2 DGCR6 DHRS2 DHRS3 DIAPH3 DIO1 DIO2 DLGAP5 DMD DMRT1 DNAJA1 DNAJB1 DNAJB4 DNASE1L2 DSC2 DSP DST DTL DTX4 DUOX1 DUOX2 DUOXA2 DUSP1 DUSP10 DUSP2 DUSP5 DUSP6 E2F7 E2F8 ECM1 ECRG4 ECT2 EEF1A1 EEF1A2 EEF1B2 EFEMP1 EGLN3 EGR1 EGR2 EHF EIF3E ELAPOR1 ELF3 ELK3 ELOB EMP1 EMP2 EMP3 ENG ENPP1 ENTPD1 EPCAM EPRS1 EPS8 EPSTI1 ERCC6L ERRFI1 ESCO2 ETNK2 FABP5 FAM178B FAS FAU FBN1 FBXO2 FCER1G FCGBP FCRLB FHL1 FIS1 FKBP2 FLRT3 FN1 FNDC1 FNDC4 FOS FOSB FOSL1 FOXE1 FOXM1 FOXQ1 FRMD3 FRMD4B FTH1 FXYD3 FXYD5 FYB1 G0S2 GABRB2 GABRG3 GADD45B GALNT7 GAPDH GAS2L3 GATAD1 GCHFR GCSH GDF15 GGCT GJA1 GLUL GNAS GNG5 GOLGA4 GOLGA8A GOLGA8B GOLM2 GOLT1A GPT GPX1 GPX3 GPX4 GRAMD2B GRIA3 GSN GSTM3 GSTP1 GTF2I GTSE1 GZMA H1-1 H1-10 H1-2 H1-3 H1-5 H2AC11 H2AC12 H2AC16 H2AC6 H2AJ H2AX H2AZ1 H2BC11 H2BC13 H3-3A H3-3B H3C2 H3C7 H3C8 H4C3 H4C9 HBEGF HCST HEBP1 HES1 HES4 HINT1 HJURP HLA-A HLA-B HLA-C HLA-DMA HLA-DOA HLA-DPA1 HLA-DPB1 HLA-DQA1 HLA-DQA2 HLA-DQB1 HLA-DRA HLA-DRB1 HLA-DRB5 HLA-E HLA-F HLA-G HMBS HMGA1 HMGA2 HMGB2 HMMR HOPX HPGD HS6ST2 HSD17B4 HSP90AA1 HSP90AB1 HSP90B1 HSPA1A HSPA1B HSPA5 HSPA6 HSPB1 HSPE1 HSPH1 HTRA1 IARS1 ICAM1 ID1 ID2 ID3 ID4 IER2 IFI27 IFI44L IFI6 IFIT1 IFIT3 IFITM1 IFITM3 IFNG IFT25 IFTAP IGDCC4 IGF1 IGF2BP2 IGF2R IGFBP3 IGFBP5 IGFBP6 IGFBP7 IGFN1 IL18 IL1RN IL32 IL33R IL6ST INMT IQGAP3 ISG15 ITGA2 ITGAV ITGB1 ITGB4 ITM2C ITSN2 IVL IYD JPT1 JUN JUNB JUND KCNAB1 KCNJ16 KCNJ2 KCNK15 KCNN4 KCTD12 KDM5B KIAA1217 KIF11 KIF14 KIF15 KIF20A KIF22 KIF23 KIF2C KIF4A KIFC1 KLF4 KLF6 KLHDC8A KLK10 KLK11 KLK7 KMT2C KNL1 KRIT1 KRT15 KRT17 KRT18 KRT19 KRT7 KRT8 KRTCAP2 LAMB3 LAMP5 LAMTOR4 LCN12 LCN2 LCN6 LCP1 LDHA LDLR LGALS1 LGALS3 LGMN LIPG LMNA LMO3 LONRF2 LPCAT2 LRATD2 LRP2 LRRK2 LTB LUC7L3 LYZ MACC1 MACROD2 MAFB MAFF MAG MAL2 MAOA MAPK13 MARCKSL1 MAT2A MATN2 MCL1 MCM10 MDH2 MDK MED13 MELK MESD MET METRN METTL27 MGAT4C MGP MGST1 MICOS10 MIF MKI67 MKX MND1 MPPED2 MPZL2 MRC2 MRPL14 MRPL40 MRPS6 MSMP MSN MT-ATP6 MT-ATP8 MT-CO1 MT-CO2 MT-CO3 MT-CYB MT-ND1 MT-ND2 MT-ND3 MT-ND4 MT-ND4L MT-ND5 MT-ND6 MT1E MT1F MT1G MT1H MT1M MT1X MT2A MUC1 MX1 MXRA7 MYEOV N4BP2L2 NACA NAPRT NAPSA NCAPG NCAPG2 NCOA7 NCOR2 NDC80 NDUFB1 NDUFB2 NDUFB7 NDUFC1 NDUFC2 NEIL3 NEK2 NELL2 NFIA NFKBIA NIBAN1 NICOL1 NINJ1 NIPAL3 NKG7 NMB NME3 NMU NOD1 NOP53 NOVA1 NPC2 NPDC1 NPW NR4A1 NRIP1 NSD3 NT5E NTRK2 NUDT11 NUDT16L1 NUF2 NUFIP2 NUPR1 NUSAP1 NXN OAS1 OAZ1 OCIAD2 ODC1 OGA OGFRL1 OPCML OST4 OTOS PAM PASK PAX8 PAX9 PAXX PBK PBX3 PBXIP1 PCLAF PCP4 PCSK1N PCSK2 PDE4C PDE5A PDE8B PDIA3 PDLIM1 PDLIM4 PDLIM7 PDZK1IP1 PDZRN4 PELI1 PERP PFDN5 PFN1 PGAM2 PGGHG PHEX PHGDH PHLDA1 PHLDA2 PHLDA3 PIMREG PIWIL1 PKHD1L1 PKM PKP4 PLA2R1 PLAAT3 PLAAT4 PLAU PLAUR PLCG2 PLEKHA4 PLEKHH1 PLK1 PLK2 PLP2 PLPP3 PMAIP1 PNISR PNP POC1A POLE4 POLQ POLR2L PORCN PPDPF PPP1R14B PPP1R15A PPP1R1B PPP1R7 PRC1 PRDX1 PRDX5 PROS1 PRR15 PRR15L PRSS2 PRSS23 PSMB9 PTGDS PTGS2 PTMA PTPRC PTPRG QPCT RAB11FIP1 RAB27A RAB32 RACGAP1 RACK1 RAD50 RAD51AP1 RAP1GAP RAP2B RARRES2 RASGEF1B RASGRF1 RBP1 RCN2 RDM1 RGCC RGS1 RGS5 RHOB RND3 ROMO1 RPL10 RPL10A RPL11 RPL12 RPL13 RPL13A RPL14 RPL15 RPL17 RPL18 RPL18A RPL19 RPL21 RPL22L1 RPL23 RPL23A RPL24 RPL26 RPL27A RPL28 RPL29 RPL3 RPL30 RPL31 RPL32 RPL34 RPL35 RPL35A RPL36 RPL36A RPL37 RPL37A RPL38 RPL39 RPL4 RPL41 RPL5 RPL6 RPL7 RPL7A RPL8 RPL9 RPLP1 RPLP2 RPS11 RPS12 RPS13 RPS14 RPS15 RPS15A RPS16 RPS17 RPS18 RPS19 RPS2 RPS20 RPS21 RPS23 RPS24 RPS25 RPS27 RPS27A RPS27L RPS28 RPS29 RPS3 RPS3A RPS4X RPS4Y1 RPS5 RPS6 RPS7 RPS8 RPS9 RRAS RRBP1 RRM2 RTN3 RUNX1 RXRG S100A1 S100A10 S100A11 S100A13 S100A14 S100A16 S100A2 S100A4 S100A6 S100A9 SAA1 SACK1D SBDS SCG5 SCGB3A1 SCPEP1 SDC1 SDC2 SDC4 SDF2L1 SEC61G SEL1L3 SELENBP1 SELENOF SELENOH SELENOK SELENOM SELENOP SELENOT SELENOW SEM1 SEMA3D SEPTIN2 SEPTIN7 SERF2 SERGEF SERPINA1 SERTAD1 SETX SFN SFTPA1 SFTPB SGIP1 SGO1 SGO2 SHCBP1 SHISA2 SKA1 SLC25A29 SLC25A6 SLC26A4 SLC26A7 SLC27A6 SLC30A1 SLC34A2 SLC4A4 SLC5A3 SLIT1 SLPI SMAD9 SMC4 SMCO4 SMIM30 SMOC2 SNCG SNRPD2 SOCS2 SOD3 SORBS2 SORD SOX4 SPAG5 SPARC SPARCL1 SPC24 SPC25 SPINT2 SPOCK2 SPRY1 SPTSSA SRGN SRPX SSBP2 SSBP4 SSPN SSR3 ST3GAL5 ST3GAL6 STEAP4 STING1 STXBP6 SULF1 SUMO2 SYNE1 SYNE2 SYT1 TACSTD2 TAF10 TAGLN2 TBC1D17 TCEA1 TCEAL2 TCEAL8 TCEAL9 TCIM TDRD9 TENM1 TESC TFCP2L1 TFF3 TG TGFBR3L TIMP1 TIMP3 TIPARP TK1 TLE5 TM4SF1 TMA7 TMED2 TMEM100 TMEM14B TMEM163 TMEM176A TMEM176B TMEM243 TMPRSS11E TMSB10 TMSB4X TMT1A TNC TNFRSF11B TNFRSF12A TNFSF10 TOMM7 TOP2A TPD52L1 TPH1 TPO TPT1 TPX2 TRA2B TRAK2 TREM1 TRIR TRMT112 TROAP TSC22D1 TSHR TSPAN9 TSPYL2 TSTD1 TTC3 TTK TUBA1A TUSC3 TXNIP TXNL1 TYMP TYROBP UACA UBA2 UBC UBE2C UBL5 UCP2 UQCC5 UQCR11 UQCRB UQCRQ USP18 UTRN VAMP5 VAV3 VEGFA VEGFB VSIR VSTM4 VTCN1 WARS1 WASL XAF1 YAF2 YBX2 ZBTB16 ZC2HC1A ZC3H12A ZCCHC12 ZFP36 ZFP36L1 ZFP36L2 ZNF430 ZNF431 ZNF486 ZNF714
Column: mmc4.xlsx-Table_S3-Supplementary_Table_S3_The_top_100_differentially_expressed_genes_in_each_thyrocyte_subpopulation_and_each_thyrocyte_cluster

Genes (665): AANAT ABCA10 ABCC11 ACKR1 ACOT12 ACP7 ACTC1 ACTG2 ACTRT3 ACVR1C ADAM32 ADAM33 ADAMDEC1 ADAMTS16 ADAMTS3 ADGRF4 ADGRG5 ADGRL3 ADH1B ADH1C ADM2 ADRA1D AGBL2 AGR3 AGTR1 AICDA AIM2 AKR1C1 AKR1C2 ALDH1A2 ALDH3B2 ALOX15B ALPK2 AMPD1 ANXA8L1 AOX1 APOBEC3B AQP4 ARHGAP40 ARMH1 ARX ASB2 ASXL3 ATP2A1 ATP6V1G2 ATP8A2 ATXN7L2 AURKB AVPR1A AZGP1 B3GNT4 B4GALNT4 BCL2L10 BCL2L14 BDNF BHLHE22 BLK BLM BMP8A BPIFB1 BPIFB4 BRINP1 BRINP2 BRSK2 BUB1B C10orf95 C11orf21 C1QL1 C1QL4 C21orf58 C22orf23 C5orf34 C6 C6orf141 CA8 CADM3 CALCB CAMK4 CAPN8 CAPSL CARTPT CAVIN4 CCBE1 CCDC121 CCDC141 CCDC181 CCDC188 CCDC33 CCL11 CCL14 CCL19 CCL21 CCL23 CCN5 CCR5 CD101 CD19 CD1A CD209 CD244 CD36 CD40LG CD79A CD79B CDC45 CDCA3 CDH15 CDH16 CDSN CEACAM6 CEP112 CEP72 CFD CFHR1 CGN CHAC2 CHRDL1 CHRDL2 CHST8 CIBAR2 CIDEC CIMAP1C CIMAP1D CIMIP6 CLCNKA CLDN9 CLEC4G CLPSL2 CLSTN2 CLUL1 CMTM2 CNDP1 CNGA1 CNIH2 CNN1 CNR2 CNTFR CNTN1 CNTN6 COL19A1 CPS1 CPXM2 CR1 CR2 CRTAM CSF3 CSMD2 CTSG CTXND1 CXCL1 CXCL13 CXorf65 CYSRT1 DACH1 DACT2 DCHS2 DCLK3 DCLRE1B DDIT4L DDTL DEFA3 DEPDC7 DES DFFB DHX35 DIO1 DIO3 DIRAS2 DLEU7 DLL3 DMBX1 DMRTA1 DNA2 DNAH11 DNAI7 DNAJC5B DNER DPEP2 DPP6 DPT DRAXIN DRICH1 DSCAML1 DSEL DUSP15 DUSP18 EDN3 EEF1A2 EFCAB13 EFNA3 ELAPOR1 ELL3 ELN EML5 EMX2 EN1 ENTREP2 EOMES EPHA5 EPPK1 EPYC ERCC6L EREG ERICH2 ESCO2 ESM1 EXOC3L4 F10 FABP4 FAM111B FAM131B FAM180B FAXC FBXO36 FCAMR FCRL2 FCRL3 FCRL5 FCRL6 FCRLA FDCSP FFAR2 FGF7 FHL5 FLNC FLT3 FOXA1 FOXD3 FOXJ1 FOXO4 FREM1 FST GAL GAP43 GCSAM GDF10 GDF7 GFRA3 GINS4 GIPR GJB4 GJB5 GLDC GLDN GLP1R GNG4 GPC3 GPIHBP1 GPLD1 GPR150 GPR173 GPR174 GPR3 GPR63 GPR83 GRAMD1C GRAMD2A GRB14 GREB1 GRIN2D GRM4 GSC GSDMA GSTM5 GZMH GZMM H3C10 HAS1 HASPIN HENMT1 HES2 HES7 HGD HMCN2 HORMAD1 HOXA5 HOXB6 HOXB7 HOXC4 HOXC5 HOXC6 HOXD1 HS3ST3A1 HS6ST3 HSPB6 HTR2A IFNG IGF1 IGFBPL1 IGFL4 IGL IHO1 IL10 IL17RB IL18RAP IL20RB IL33 IL33R IL36RN IL6 INAVA INSC INSYN1 IPCEF1 IQANK1 IQUB IRAG2 ITGA7 ITGAL ITIH5 JAKMIP1 JCHAIN JPH3 JSRP1 KCND1 KCND3 KCNIP4 KCNJ13 KCNJ14 KCNQ4 KCNV1 KHDRBS2 KIF19 KIF5A KIRREL3 KRT27 KRT6A KRT80 KRTAP5-10 KRTDAP L3MBTL1 LAX1 LBP LDLRAD2 LEAP2 LGALS2 LGR5 LHX6 LILRA4 LIPT2 LNX2 LOC102723407 LRP1B LRRC46 LRRC55 LRRC69 LRRC7 LRRIQ1 LRRN4CL LSMEM1 LTA LTF LVRN LY6H LY6K LYVE1 LYZ MAB21L2 MAB21L4 MALRD1 MAP1LC3B2 MAP3K21 MAPK8IP1 MARCHF4 MASP1 MATK MCIDAS MEI1 MEOX1 MEX3A MEX3B MFAP3 MFAP4 MKRN2OS MMP1 MMP23B MMP3 MMP9 MMRN1 MPZ MRAP2 MS4A1 MS4A14 MS4A2 MSH5 MT1A MT1G MT1H MT1M MTCL1 MTCL3 MTMR7 MUSTN1 MYH11 MYO18A MYOC MYOZ3 MYRF MZB1 NAIF1 NALF1 NALF2 NAT1 NBPF10 NCAPG2 NCR3 NECAB2 NEFL NEU4 NEURL3 NIBAN3 NLGN4X NLRC3 NMU NOS2 NOTCH2NLA NPIPB4 NPIPB5 NRG1 NRIP3 NTN1 NTNG1 NTS NUGGC NUP62CL NXNL2 OCA2 ODAM OGN OLAH OSR1 OSR2 OTOA P2RX5 P2RX6 PAPPA2 PARD6A PAX5 PCBD2 PCDH19 PCDHB10 PCDHB12 PCSK1 PCSK6 PGBD5 PGLYRP2 PI15 PI16 PI3 PIWIL1 PKHD1L1 PKNOX2 PLA2G12B PLA2G2A PLA2G2D PLA2R1 PLCD4 PLEKHG6 PLIN1 PLIN4 PMM2 PMP2 POU2AF1 PPEF1 PPP1R14D PPP1R1C PRG2 PRLHR PRMT8 PRND PRR4 PRSS21 PRSS27 PTCH1 PTCHD4 PTGDS PTGFR PTPRQ PTPRZ1 PTX3 PVRIG RAB3C RAD54B RADIL RAVER2 RBFOX1 RBL1 RDH5 REN REP15 RETN RFX3 RGL4 RGS13 RGS17 RHPN2 RIMBP2 RND1 RNF180 RP1 RPRM RPS6KA6 RSPH9 RSPO3 RTL4 RUMY4 RXRG SAA1 SBK1 SBSPON SCARA5 SCG2 SCRG1 SELE SEMA3D SEPTIN3 SERAC1 SERPINA3 SERPINA9 SERPINB5 SFRP1 SFTPA1 SFTPA2 SH2D1A SH2D5 SHISA6 SHISA8 SHISAL1 SIGLEC11 SIRT4 SLA2 SLAMF7 SLC16A14 SLC25A34 SLC27A2 SLC35F1 SLC38A3 SLC44A4 SLC4A4 SLC5A8 SLC6A14 SLC7A4 SLC9B1 SLCO1B3 SLCO4C1 SLITRK2 SLN SMN2 SMOC1 SMOC2 SNORC SNTG2 SOX5 SPAG11B SPAG5 SPATA17 SPATA9 SPEF2 SPIB SPMAP2 SPOCK3 SPRR2D SPTB SRARP ST6GALNAC1 STAC2 STAP1 STOX1 STUM SV2B SVEP1 SYT13 SYT16 TAGLN3 TBX22 TBX5 TCEAL2 TCF21 TCL1A TDO2 TDRD5 TFF3 TFPI2 THEMIS TIAM2 TIFAB TIGD1 TIGD7 TIMD4 TIMP4 TLL1 TM4SF4 TMEM108 TMEM132C TMEM150B TMEM178B TMEM215 TMEM217 TMEM232 TMEM26 TMEM63C TMIE TMSB15A TNFRSF13C TNFSF8 TNNT1 TNNT3 TNXB TOGARAM2 TPO TPRG1 TPSAB1 TRAT1 TRIM45 TRIP13 TRPC5 TRPV4 TSLP TSPAN8 TTC36 TTK TVP23A TWIST2 UBD UGT2B11 UPK3A USP51 VENTX VGF VGLL1 VPREB3 VTN VWDE WDCP WDR62 WNT11 WNT16 WNT7A WNT9B WSCD1 WSCD2 XDH XIRP1 XPNPEP2 ZBTB12 ZBTB49 ZFAND4 ZFP57 ZFR2 ZFYVE28 ZMAT4 ZMYND12 ZNF175 ZNF214 ZNF382 ZNF385D ZNF418 ZNF549 ZNF555 ZNF565 ZNF594 ZNF66 ZNF709 ZNF804B ZNF831
Column: mmc5.xlsx-Table_S4-Supplementary_Table_S4_The_top_ranked_genes_in_leading_edge_regions_compared_to_normal_regions_of_PTC_LPTC_and_ATC

Paper: PMC12047530
